Gene lists read by software from the paper's tables and supplementary files (Rummagene). Names were converted to human gene symbols, whatever the organism studied; row order is not kept.

Genes (5): CYLD, OTULIN, SENP1, SENP2, YOD1
Column: v1.xml-Table_1-DUB_Ubl_protease

Paper: PMC4820058
